Paper: PMC9667546
Source: Rummagene, which extracts columns of genes from supplementary tables. Genes are given as human symbols even where the study used another organism, and not in the table's order.

Column: pt2c00163.nxml--kinase
Caption: pathway-related proteins (BLK, EGFR, ERBB2, and JAK3). The selectivity of JS25 is shown in **Table 2**  Kinome Selectivity of JS25BTKBMXTXKTECITKBLKEGFRERBB2JAK3
Genes (9): BLK, BMX, BTK, EGFR, ERBB2, ITK, JAK3, TEC, TXK
